Paper: PMC3231805
Gene lists read by software from the paper's tables and supplementary files (Rummagene). Names were converted to human gene symbols, whatever the organism studied; row order is not kept.

Column: 1746-160X-7-17.nxml--Group
Caption: Table 1. Clicking was observed in 30 subjects (48%); however, this symptom was temporary (**2**)  Contingency table for the number of subjects with and those without TMJ clickingG1G2G3G4G5G6
Genes (5): BAG6, C6orf47, CLIC1, GPANK1, PRB3
